Source: Rummagene, which extracts columns of genes from supplementary tables. Genes are given as human symbols even where the study used another organism, and not in the table's order.

Genes (6): RYR2 VCL TTN BAG3 EYA4 DSG2
Column: 41439_2024_Article_304.nxml-Table_2-Diagnosis

Paper: PMC11661998
